Paper: PMC13591021
Gene lists read by software from the paper's tables and supplementary files (Rummagene). Names were converted to human gene symbols, whatever the organism studied; row order is not kept.

Column: v1.xml-TABLE_4-RBP
Genes (8): ALYREF, FUS, IGF2BP1, MEX3C, MVP, PCBP2, SSB, SYNCRIP
